Paper: PMC13660181
Gene lists read by software from the paper's tables and supplementary files (Rummagene). Names were converted to human gene symbols, whatever the organism studied; row order is not kept.

Column: 13075_2026_3919_MOESM2_ESM.xlsx-Qualitative_changes-Unnamed_1
Genes (54): MPDU1, RRP8, EXOC4, UBE4A, RBBP6, SETD3, VPS37C, NBAS, IGF1, SURF6, VPS45, HM13, RAB8A, CDIPT, MOGS, ZW10, NUP160, GLMP, NUP155, CTNNB1, LRRC40, RBBP9, CYB5R1, PPP2R5D, STAT3, GPC1, AAGAB, XIAP, NCKAP1, KATNAL2, CNOT2, POLR3A, METTL16, USP19, MPRIP, PIGS, YRDC, CFAP20, OXR1, FNTB, SEC23B, GET4, LTBP2, TBC1D9B, NOL9, PI4KA, PGM2, PARG, EMC1, NFKB1, ABT1, STAM2, OGT, CPSF4

Column: 13075_2026_3919_MOESM3_ESM.xlsx-Hoja_1-Unnamed_1
Genes (58): MRPL23, LYRM7, PDCD6IP, ATP5PB, KPNA1, COPA, XPO1, MAPRE3, VDAC3, RBFOX2, SAR1A, PFKM, MAP2K2, LYPLA2, MRPL55, PGM1, HNRNPA1L2, PYGL, MRPL30, APOE, MRPS25, SLC25A3, C1QBP, PGM2L1, CHMP4A, MRPL1, USO1, DNAJB6, SLC25A11, MRPS10, ALDH3A2, LYN, CLPP, BGN, GPI, SLC25A5, SRPX, VDAC2, MRPL41, ARF4, TIMM8B, AHSA1, MRPL49, EIF4A1, NPM1, GLRX5, EPHX1, APPL1, NUDT4, MRPS31, PMVK, NDRG3, MT-CO2, ACSL1, TIGAR, PFKL, FDX1, PFKP

Column: 13075_2026_3919_MOESM4_ESM.xlsx-PPE_analysis-Unnamed_8
Genes (12): SLC25A6, ARL1, XIAP, BGN, C1QBP, ARCN1, GPI, MAN1A1, ARF4, DAD1, AP2S1, CTNNB1

Column: 13075_2026_3919_MOESM4_ESM.xlsx-PPE_analysis-Unnamed_9
Genes (14): STT3A, GPC1, ARF4, IGF1, ARF5, ARL1, AP2S1, CSK, PGM1, RAB8A, LMAN1, SRPX, C1QBP, GPI

Column: 13075_2026_3919_MOESM4_ESM.xlsx-PPE_analysis-Unnamed_10
Genes (14): LMAN1, NFKB1, AP2S1, GPI, MAN1A1, RAB8A, UBE4A, MT-CO2, VDAC2, STT3A, CTNNB1, XPO1, PYGL, ARF5

Column: 13075_2026_3919_MOESM4_ESM.xlsx-PPE_analysis-Unnamed_11
Genes (12): ARL1, MAP2K2, PFKL, NUP155, RAB8A, STAT3, STAT1, DYNC1H1, BCAP31, USO1, PGM2, MAN1A1

Column: 13075_2026_3919_MOESM4_ESM.xlsx-PPE_analysis-Unnamed_12
Genes (13): NUP155, PFKM, AP2S1, TLN1, LMAN1, USP19, STAT1, PGM2L1, ZW10, SRPRA, OGT, MOGS, PDCD6IP

Column: 13075_2026_3919_MOESM4_ESM.xlsx-PPE_analysis-Unnamed_13
Genes (11): MPDU1, COPA, GET4, NUP160, PDCD6IP, STAM2, NUP155, PPP2R5D, PFKP, STAT3, SEC24C

Column: 13075_2026_3919_MOESM4_ESM.xlsx-PPE_analysis-Unnamed_14
Genes (11): TMEM33, VPS45, XPO1, PGM1, SEC24D, DNM1L, RBBP6, PDCD6IP, VTA1, PXDN, COPB1

Column: 13075_2026_3919_MOESM4_ESM.xlsx-PPE_analysis-Unnamed_15
Genes (10): ZW10, STAM2, PPP2R5D, HM13, VTA1, XPO1, ATP6V1H, PDCD6IP, BCAP31, RAB8A

Column: 13075_2026_3919_MOESM4_ESM.xlsx-PPE_analysis-Unnamed_16
Genes (10): SEC23B, NUP155, TMX1, VPS37C, DNM1L, SEC23IP, ZW10, SRPRA, APPL1, PYGL

Column: 13075_2026_3919_MOESM4_ESM.xlsx-PPE_analysis-Unnamed_17
Genes (8): STAM2, SEC23A, STAT3, VPS35, NUP155, DNM1L, BCAP31, EMC1

Column: 13075_2026_3919_MOESM4_ESM.xlsx-PPE_analysis-Unnamed_18
Genes (8): STAM2, AP3M1, RUFY1, NUP160, XPO1, BCAP31, LMAN2, TOMM40

Column: 13075_2026_3919_MOESM4_ESM.xlsx-PPE_analysis-Unnamed_19
Genes (8): STAM2, SEC23B, USO1, NCKAP1, PGM2, VTA1, ARL1, SAR1A

Column: 13075_2026_3919_MOESM4_ESM.xlsx-PPE_analysis-Unnamed_20
Genes (7): PGM2L1, NUP155, MYO1D, TOMM40, ATP6V1H, NUP160, SEC23A

Column: 13075_2026_3919_MOESM4_ESM.xlsx-PPE_analysis-Unnamed_21
Genes (6): IPO8, SEC24C, GOPC, EMC1, GET4, SNX18

Column: 13075_2026_3919_MOESM4_ESM.xlsx-PPE_analysis-Unnamed_22
Genes (5): EMC1, DNM1L, SEC24D, VPS37C, GET4

Column: 13075_2026_3919_MOESM4_ESM.xlsx-PPE_analysis-Unnamed_23
Genes (5): APPL1, TMEM33, EXOC4, BCAP31, VPS37C

Column: 13075_2026_3919_MOESM4_ESM.xlsx-PPE_analysis-Unnamed_24
Genes (5): AP3M1, RTN4, TMEM33, ATP6V1H, STAM2

Column: 13075_2026_3919_MOESM4_ESM.xlsx-PPE_analysis-Unnamed_25
Genes (5): GET4, SNX18, TOMM40, SAR1A, SRPX
